Paper: PMC10108501
Gene lists read by software from the paper's tables and supplementary files (Rummagene). Names were converted to human gene symbols, whatever the organism studied; row order is not kept.

Column: 12885_2023_Article_10815.nxml--Gene_Primers
Caption: to generate pCAGEN-Flag-V. The sequences of the primers used are listed in sequence Table **1**  Primers sequenceFOSHSPA6RRBP1LMAN1ERLEC1HSP90B1β-actin
Genes (6): ERLEC1 FOS HSP90B1 HSPA6 LMAN1 RRBP1

Column: 12885_2023_10815_MOESM2_ESM.xlsx-Proliferation-related_genes-Symbol
Caption: by overexpression of V protein are partially concentrated in MAPK and WNT signaling pathways (**Supplementary table**)  Additional file 2
Genes (276): ACSL1 ACSL3 ACSL4 ACSL5 ACSL6 ADCY3 ADCY5 ADCY7 AIFM1 AIFM2 AKT2 ANAPC1 ANAPC10 ANAPC11 ANAPC4 ANAPC7 APAF1 AR ATG5 ATG7 ATM ATR AURKA BAK1 BAX BCL2A1 BCL2L1 BCL2L11 BECN1 BID BIRC5 BIRC6 BIRC7 BRAF BTF3 BTRC BUB1 CALM1 CAMK2D CAMK2G CAPN1 CAPN2 CASP1 CASP10 CASP3 CASP6 CASP7 CASP8 CCNB3 CCND3 CCNE1 CCNE2 CCNG1 CCNH CDC14A CDC14B CDC16 CDC25A CDC25B CDC25C CDC26 CDC27 CDC45 CDC7 CDK2 CDK6 CDKN1A CDKN1C CDKN2A CFLAR CHEK1 CHEK2 CHMP7 CHUK COP1 CPEB2 CPEB3 CPEB4 CREBBP CTSB CTSC CTSF CUL1 CYLD DAB2IP DAXX DBF4 DDIT3 DFFB DNM1L E2F2 E2F3 EGFR EIF2AK2 EIF2AK3 ELF1 ELF2 ELF4 ESPL1 ETS1 FAS FBXO43 FBXW11 FOXM1 FOXO1 FOXO3 FTL GADD45A GCLM GLUD1 GORAB GPX4 GTSE1 HIPK1 HIPK2 HIPK3 HLA-E HLA-F HMGB1 HRAS HSP90AB1 IFNAR2 IFNGR1 IFNGR2 IGF1R IKBKB IKBKG IL1A IL3RA IL6 ITPR1 JAK1 JAK2 KRAS LATS1 LIN37 LIN52 LIN54 LIN9 LMNA LMNB1 LPCAT3 MACROH2A1 MAD1L1 MAP1LC3A MAP1LC3C MAP2K1 MAP2K3 MAP2K7 MAP3K5 MAP3K7 MAPK14 MAPK3 MAPK8 MAPK9 MCL1 MCM2 MCM3 MCM7 MCU MDM2 MDM4 MFN2 MLKL MRAS MRE11 MTOR MYBL2 NCOA4 NFATC1 NFATC2 NFATC3 NFKB1 ORC1 ORC2 ORC3 ORC4 PARP3 PARP4 PDPK1 PIDD1 PIK3CA PIK3CB PIK3CD PIK3R1 PIK3R3 PKMYT1 PLA2G4A PLA2G4C PPP2R1A PPP2R1B PPP2R5B PPP2R5C PPP2R5D PPP2R5E PPP3CB PRKACA PRKACB PRKDC PRNP RAD9A RAD9B RAF1 RASSF5 RBBP4 RBCK1 RBL1 RBL2 RCHY1 REC8 RELA RHOT1 RIPK1 RPS6KA1 RPS6KA3 RRAS2 SGO1 SHARPIN SHISA5 SIAH1 SIRT1 SKP2 SLC11A2 SLC39A14 SLC39A8 SLC3A2 SLK SMAD2 SMAD3 SMC1A SMPD1 SPATA2 SPATA2L SPDYE1 SPTAN1 STAG1 STAG2 STAG3 STAT2 STAT3 STAT5A STAT5B STAT6 STEAP3 STK3 TAB2 TF TFDP1 TFDP2 TFRC TGFB3 TGFBR1 TGFBR2 TLR4 TNFAIP3 TP53 TP73 TRADD TRAF1 TRAF4 TRAF5 TRPM7 TSC1 TSC2 TTK TYK2 USP21 VDAC1 VDAC2 VDAC3 XIAP YWHAB YWHAZ ZBTB17 ZFP36L1 ZMAT3
